Paper: PMC8803427
Source: Rummagene, which extracts columns of genes from supplementary tables. Genes are given as human symbols even where the study used another organism, and not in the table's order.

Column: ECAM2022-6422500.nxml--No
Caption: toxicity (ADME/T) calculations, 12 compounds were identified to be active and potentially effective compounds (**Table 1**)  The 12 active compounds in citrusC1C2C3C4C5C6C7C8C9C10C11C12
Genes (8): C12orf57, C9, C4A, C3, C6, C7, C2, C5
